Source: Rummagene, which extracts columns of genes from supplementary tables. Genes are given as human symbols even where the study used another organism, and not in the table's order.

Genes (12): ACSL4, FTH1, GPX4, GSDME, HMOX1, IL18, MUC2, MYD88, NLRP3, NQO1, TJP1, TLR4
Column: YRER_A_2724639_SM3996.docx-0-Gene

Paper: PMC13543835
